Paper: PMC7513828
Gene lists read by software from the paper's tables and supplementary files (Rummagene). Names were converted to human gene symbols, whatever the organism studied; row order is not kept.

Column: elife-56079-supp3.xlsx-Sheet1-Epitope
Caption: 2016b; Saiz et al., 2016a. Primary antibodies and the dilutions used are provided in **Supplementary file 3**  List of antibodies used for immunofluorescence
Genes (5): CDX2 GATA4 GATA6 SOX17 SOX2
